Paper: PMC9237991
Gene lists read by software from the paper's tables and supplementary files (Rummagene). Names were converted to human gene symbols, whatever the organism studied; row order is not kept.

Column: kfac046_supplementary_data.docx-3-Endoderm
Caption: detectable pathway reporter genes, including a subset of 87 early developmental markers (germ-layer genes, **Supplementary Table 4**)  Click here for additional data file
Genes (25): CABP7, EOMES, ELAVL3, HHEX, PRDM1, LEFTY1, HNF4A, FOXA2, KLF5, GATA4, RXRG, SST, SOX17, CPLX2, PHOX2B, HNF1B, FOXA1, GATA6, LEFTY2, POU3F3, NSG2, NODAL, CLDN1, CDH20, FOXP2

Column: kfac046_supplementary_data.docx-3-Ectoderm
Caption: detectable pathway reporter genes, including a subset of 87 early developmental markers (germ-layer genes, **Supplementary Table 4**)  Click here for additional data file
Genes (21): DRD4, PAX3, SDC2, SOX1, LMX1A, PAPLN, NOS2, NR2F2, DMBX1, MYO3B, WNT1, TRPM8, POU4F1, OLFM3, MAP2, COL2A1, PRKCA, ZBTB16, CDH9, EN1, PAX6

Column: kfac046_supplementary_data.docx-3-Mesoderm
Caption: detectable pathway reporter genes, including a subset of 87 early developmental markers (germ-layer genes, **Supplementary Table 4**)  Click here for additional data file
Genes (22): IL6ST, ALOX15, CDX2, FOXF1, HAND2, NKX2-5, PLVAP, ABCA4, BMP10, COLEC10, SNAI2, HAND1, ODAM, FCN3, TBX3, TM4SF1, PDGFRA, HEY1, RGS4, ESM1, HOPX, CDH5

Column: kfac046_supplementary_data.docx-3-Self-Renewal
Caption: detectable pathway reporter genes, including a subset of 87 early developmental markers (germ-layer genes, **Supplementary Table 4**)  Click here for additional data file
Genes (9): DNMT3B, TRIM22, POU5F1, CXCL5, NANOG, HESX1, LCK, IDO1, SOX2

Column: kfac046_supplementary_data.docx-3-Mesendoderm
Caption: detectable pathway reporter genes, including a subset of 87 early developmental markers (germ-layer genes, **Supplementary Table 4**)  Click here for additional data file
Genes (6): NR5A2, FGF4, TBXT, NPPB, PTHLH, GDF3
